Paper: PMC9168240 (part 3 of 4)
Source: Rummagene, which extracts columns of genes from supplementary tables. Genes are given as human symbols even where the study used another organism, and not in the table's order.

Column: Table_1.xls-Sheet1-Unnamed_74
Caption: from the work of Olah et al. (18) More detailed information is listed in **Table S1**  Click here for additional data file
Genes (28): ALPL, ANGPT4, ARFRP1, BTNL8, CBX6, CD27, CD6, CD86, COLQ, CUL1, EVL, FLT3, IL21R, INPP5D, LMTK2, PDK3, PLCXD2, PLLP, PTGDR, QPCT, RALGDS, SLCO1A2, SOX11, SRPX, TESC, TSPAN4, TUT4, ZNF185

Column: Table_1.xls-Sheet1-Unnamed_75
Caption: from the work of Olah et al. (18) More detailed information is listed in **Table S1**  Click here for additional data file
Genes (28): AIM2, ANKFY1, APC2, ARHGAP15, CAV1, CCR2, CD7, COMMD8, CUX2, DOCK8, DPEP2, ITGA4, KLK5, KLRD1, MORN4, NDEL1, PALMD, PDZK1, PHF3, PNP, PPP1R1A, QPCT, SLC1A7, SLC35E1, SPOCK1, SQLE, TRAFD1, UQCC1

Column: Table_1.xls-Sheet1-Unnamed_76
Caption: from the work of Olah et al. (18) More detailed information is listed in **Table S1**  Click here for additional data file
Genes (28): ANKMY1, ANXA11, ARHGEF1, AURKA, CD101, CD37, CD38, CD8A, COX8A, CXCL13, DSC1, HIGD2A, IL6R, KLRG1, LSM14A, NPRL2, NRBF2, PDLIM4, PID1, PRPF39, RUNX1, SLC2A1, SOSTDC1, SYNGR2, SYT17, TAGLN3, WSCD2, ZEB1

Column: Table_1.xls-Sheet1-Unnamed_77
Caption: from the work of Olah et al. (18) More detailed information is listed in **Table S1**  Click here for additional data file
Genes (26): ANKRD34C, ANXA2, ARHGEF5, CAV2, CD163, CD8B, CILP, CRTAC1, CSNK1G1, CYP1B1, CYTIP, EGFL6, FAM193B, FCRL4, GIMAP4, INTS15, KPNB1, PGR, PHLDA1, PROS1, SLC25A44, SLC40A1, TAF2, TOR1AIP1, TRIM24, VAPA

Column: Table_1.xls-Sheet1-Unnamed_78
Caption: from the work of Olah et al. (18) More detailed information is listed in **Table S1**  Click here for additional data file
Genes (26): ADAM12, AP1B1, AP1M2, APBB1, ARPC5L, CD1E, CD69, CD96, CSTF1, DPYS, DSCAM, FCF1, GNAO1, HMCN1, ID1, IFI35, IL21R, KRT23, LAG3, NDST4, P2RY13, PIP, RGS20, TARS1, TCIM, TECPR2

Column: Table_1.xls-Sheet1-Unnamed_79
Caption: from the work of Olah et al. (18) More detailed information is listed in **Table S1**  Click here for additional data file
Genes (26): AP1M2, AP3B1, ASB6, BUB1B, CD244, CD69, CD79A, CDC14A, CTLA4, DHX15, ENTPD1, ETV3, FKTN, IL32, KANK3, LEMD3, PLCE1, PLCL1, SEMA3G, SOX6, SPRED2, SUSD5, TGM3, TSHZ3, WBP11, ZCCHC2

Column: Table_1.xls-Sheet1-Unnamed_80
Caption: from the work of Olah et al. (18) More detailed information is listed in **Table S1**  Click here for additional data file
Genes (26): AMD1, APOC3, AQP8, ASTE1, BAG2, C1QL1, CD300C, CD79A, CGRRF1, CXCR3, F13A1, FNBP4, GNG2, HNRNPL, IL20RA, LIM2, MAGEE1, MICAL1, P3H4, PCP4L1, PTN, RIPOR2, TK1, TMEM185B, USP47, YARS1

Column: Table_1.xls-Sheet1-Unnamed_81
Caption: from the work of Olah et al. (18) More detailed information is listed in **Table S1**  Click here for additional data file
Genes (24): AQP8, ARFGEF2, ATR, CD4, CD40, CHST5, CXCR6, FANCA, FBXL4, GATA6, GIN1, IFNGR2, JAM2, KRT2, LTA, NHSL1, NXN, PECAM1, PRKAR1A, SACK1E, SH3BP4, THAP1, TMPO, TMUB2

Column: Table_1.xls-Sheet1-Unnamed_82
Caption: from the work of Olah et al. (18) More detailed information is listed in **Table S1**  Click here for additional data file
Genes (23): ARG1, ARHGEF11, B4GALT3, CD48, CDA, CNIH4, DAXX, ELOVL2, FCER2, GPSM3, IL2RB, KCTD12, MAP3K7, MRTFA, OPRPN, P2RY14, PCOLCE2, PRL, SLC7A2, SYAP1, TMPRSS7, TOP2A, TOX4

Column: Table_1.xls-Sheet1-Unnamed_83
Caption: from the work of Olah et al. (18) More detailed information is listed in **Table S1**  Click here for additional data file
Genes (21): AGTRAP, ARL8B, ARPP21, BAG3, BEX1, CD93, CDADC1, CLEC18A, CRTAM, DBF4, FKBP2, GFRA3, GRAP2, HMGN3, MAPK1, PHLDA2, PSD, RBM25, RBP4, SOX12, TTLL4

Column: Table_1.xls-Sheet1-Unnamed_84
Caption: from the work of Olah et al. (18) More detailed information is listed in **Table S1**  Click here for additional data file
Genes (21): ABCA3, ARSB, ART1, AZGP1, BCAS2, CDC40, CLEC18C, CRY2, DBR1, FLT3, GJB5, GRK6, MED1, MTHFD2, RASA2, RSRC2, S100B, SH3BGRL, TTK, UBE2D1, ZFHX3

Column: Table_1.xls-Sheet1-Unnamed_85
Caption: from the work of Olah et al. (18) More detailed information is listed in **Table S1**  Click here for additional data file
Genes (20): ACP1, ART4, ATOX1, BIN2, CDK9, CIDEC, CSF1, CSNK1D, DCLRE1A, FUT7, GALNT14, GZMM, LRP8, MGAT2, PRDX5, RBL2, TNFRSF21, TNS3, UBN1, ZXDC

Column: Table_1.xls-Sheet1-Unnamed_86
Caption: from the work of Olah et al. (18) More detailed information is listed in **Table S1**  Click here for additional data file
Genes (20): ASPM, ATP2A2, BIN3, CEACAM4, CTLA4, DOCK4, DSCC1, ESS2, GLDC, GRIN1, HAUS3, MAPK12, MLH1, MS4A6A, NRIP3, NUP42, RPL37A, TAC1, USP15, UST

Column: Table_1.xls-Sheet1-Unnamed_87
Caption: from the work of Olah et al. (18) More detailed information is listed in **Table S1**  Click here for additional data file
Genes (21): ATF7IP, ATP2C1, BMPR1A, CENPU, CTSW, DENND2C, DLGAP5, GRSF1, HDHD5, ICOS, NACAD, NEK1, PCSK1N, PTGER4, RIOX1, SCUBE2, SFPQ, SMIM29, TF, TMCC3, ZDHHC18

Column: Table_1.xls-Sheet1-Unnamed_88
Caption: from the work of Olah et al. (18) More detailed information is listed in **Table S1**  Click here for additional data file
Genes (20): ARID5B, ATP1B4, ATP6AP2, BRPF1, CEPT1, CXCR3, DR1, E2F8, FPR1, GPM6B, GUCA1A, ID2, IDUA, LGI1, LSM11, NFE2L2, PATL1, PTPRN2, SSTR3, TGFBR3

Column: Table_1.xls-Sheet1-Unnamed_89
Caption: from the work of Olah et al. (18) More detailed information is listed in **Table S1**  Click here for additional data file
Genes (20): ARNT2, ASB8, ATP6V0A1, AZU1, BST1, BTN2A1, CFP, CYP20A1, DRG2, ERLIN2, GPR37, HCRTR2, IL16, NDE1, NKG7, PVALB, SHCBP1, THBS4, TOE1, ZNF154

Column: Table_1.xls-Sheet1-Unnamed_90
Caption: from the work of Olah et al. (18) More detailed information is listed in **Table S1**  Click here for additional data file
Genes (20): ADAM17, ATP6V0C, BAIAP3, CLEC1A, DAB1, ECT2, EHBP1L1, GPR37, H2BC3, INPP4A, MME, NMUR1, PRP4K, RET, RIOX1, SLC7A5, TFIP11, TIMP4, TMSB15B, TUBGCP5

Column: Table_1.xls-Sheet1-Unnamed_91
Caption: from the work of Olah et al. (18) More detailed information is listed in **Table S1**  Click here for additional data file
Genes (20): ANP32E, ATP6V0D1, BCL2L10, C19orf53, CLEC3B, CYP2S1, DCTN6, DEFB130A, FAF1, GRB14, HK3, INSL3, KCNK15, LMCD1, MED17, OSBPL7, PLOD2, SNX19, TNFRSF10C, TSPAN7

Column: Table_1.xls-Sheet1-Unnamed_92
Caption: from the work of Olah et al. (18) More detailed information is listed in **Table S1**  Click here for additional data file
Genes (20): APBB1, ATP6V1A, BCL2L11, C1orf35, CACNG5, CD59, CD93, CLDN5, CLEC4A, CREG2, DDX24, FAM120A, HLA-DQA1, HNRNPA0, IPCEF1, KIF18A, PIGL, PJA2, RTN1, SLC27A6

Column: Table_1.xls-Sheet1-Unnamed_93
Caption: from the work of Olah et al. (18) More detailed information is listed in **Table S1**  Click here for additional data file
Genes (20): ATP6V1C1, BEX4, BMP10, C6, CDC7, CFAP410, CFB, CIAO2B, CLEC4E, CRISPLD2, CXCL1, ESS2, FAIM2, FNBP4, HPD, JAK3, PPP2CA, RASSF6, SGSM1, TTN

Column: Table_1.xls-Sheet1-Unnamed_94
Caption: from the work of Olah et al. (18) More detailed information is listed in **Table S1**  Click here for additional data file
Genes (20): ATP6V1D, BMP3, C2orf42, C7, CDC45, CLEC5A, CUBN, DHX16, DYSF, FASLG, FRMD8, GSTA1, HPS5, KDM3A, LSM14A, NHERF2, PRDM2, PYGM, RUNX1T1, SCNN1A

Column: Table_1.xls-Sheet1-Unnamed_95
Caption: from the work of Olah et al. (18) More detailed information is listed in **Table S1**  Click here for additional data file
Genes (18): AFAP1L1, ARAP2, ATP6V1E1, BMP8B, CLIP1, CLU, DIDO1, FZR1, GALK2, GSTP1, HS3ST2, INTS15, KLHL3, PIEZO2, PRDX6, RAD54L, SNPH, ZBTB16

Column: Table_1.xls-Sheet1-Unnamed_96
Caption: from the work of Olah et al. (18) More detailed information is listed in **Table S1**  Click here for additional data file
Genes (20): ASAP3, ATP6V1F, BMX, C8G, CERT1, CLSTN2, DLEC1, FPR2, G3BP2, IDH3A, JSRP1, KRI1, MCM6, PLEKHO1, PRF1, RERGL, SPEG, TFCP2L1, TTF2, ZBTB11

Column: Table_1.xls-Sheet1-Unnamed_97
Caption: from the work of Olah et al. (18) More detailed information is listed in **Table S1**  Click here for additional data file
Genes (19): ATP6V1H, BTBD7, CABIN1, COMMD9, EIF2AK4, FAM216A, G0S2, GLE1, IL12B, KRT2, LRRCC1, MMRN2, MSL3, PIR, PRKAG1, SHANK1, SHC3, SLC1A1, SLC25A13

Column: Table_1.xls-Sheet1-Unnamed_98
Caption: from the work of Olah et al. (18) More detailed information is listed in **Table S1**  Click here for additional data file
Genes (18): ACTL6A, ARMH3, BAG3, CACHD1, CACNB1, COQ2, GLMN, GREB1L, IL3RA, LAIR2, MCU, PDGFD, PRKAR2B, PSAT1, PTPN4, RAPGEF6, REEP1, ZNF639

Column: Table_1.xls-Sheet1-Unnamed_99
Caption: from the work of Olah et al. (18) More detailed information is listed in **Table S1**  Click here for additional data file
Genes (20): BAIAP2, CALM1, CAV2, CSF1R, DNMT1, GGH, GLO1, HPSE, IRF4, KIAA0930, LEPROTL1, NOL9, POR, PTK7, RAB14, SCHIP1, SHISA2, SLC7A2, SPRING1, USP47

Column: Table_1.xls-Sheet1-Unnamed_100
Caption: from the work of Olah et al. (18) More detailed information is listed in **Table S1**  Click here for additional data file
Genes (18): ANKRD55, ANXA3, AOC3, BCAP31, BMPR1B, CAPN10, CSF3R, DUSP11, ERC1, GMEB1, KCNK10, MAK, NR3C1, PPARGC1A, RBM25, SEMA3F, TEDC2, ZC3HAV1

Column: Table_1.xls-Sheet1-Unnamed_101
Caption: from the work of Olah et al. (18) More detailed information is listed in **Table S1**  Click here for additional data file
Genes (20): BCKDK, CAPN2, CCNB1, CSNK1A1, CXCR2, DYNLT1, EFNB1, GBE1, GJC2, GMIP, HLA-DQA1, ITPRID2, KCNK13, MRTFA, NDST3, OBSCN, RBM39, SNTB2, SOCS2, TSLIG2

Column: Table_1.xls-Sheet1-Unnamed_102
Caption: from the work of Olah et al. (18) More detailed information is listed in **Table S1**  Click here for additional data file
Genes (20): ABCC8, BHLHE22, BLVRA, C4BPA, CAPZB, CCN5, CHMP7, CTBP2, EDC4, GPI, HMGA1, HSD17B2, IRF3, KCNJ15, KCNN1, MLH3, PRC1, RSRC2, SASH1, UNC5B

Column: Table_1.xls-Sheet1-Unnamed_103
Caption: from the work of Olah et al. (18) More detailed information is listed in **Table S1**  Click here for additional data file
Genes (19): BTBD1, C5orf15, CASP8, CCNB2, CUL5, DTD2, EIF2B5, EPB41L4A, GPKOW, GYG2, ID4, IL4R, MLXIP, PPWD1, RIN2, SACM1L, SYT1, TBCC, TECPR2

Column: Table_1.xls-Sheet1-Unnamed_104
Caption: from the work of Olah et al. (18) More detailed information is listed in **Table S1**  Click here for additional data file
Genes (20): ARMH3, CA14, CCNE2, CH25H, CX3CR1, CYB5A, DPY19L1, ERN1, GALNT13, GPR15, KRIT1, LRRC36, MGAM, MTRF1, SBF1, SDAD1, TBX3, TCEA2, TUBB2B, YJU2B

Column: Table_1.xls-Sheet1-Unnamed_105
Caption: from the work of Olah et al. (18) More detailed information is listed in **Table S1**  Click here for additional data file
Genes (19): ABT1, CCDC85C, CCNT2, CLDN8, CXCR2, ESR2, EXO1, FERRY3, FTO, GPR171, IL12RB2, KSR1, MAP3K13, NCK2, PDE4B, SEL1L3, SF3B4, SLC9A9, TFAP2B

Column: Table_1.xls-Sheet1-Unnamed_106
Caption: from the work of Olah et al. (18) More detailed information is listed in **Table S1**  Click here for additional data file
Genes (19): AQP3, AURKB, CCL4, CD160, CHCHD4, DLG5, DRD1, EXOC1, GPR68, IL33, MAP3K6, NDFIP1, PAG1, SLC22A4, SON, SPRING1, TASL, TFF1, TNFSF8

Column: Table_1.xls-Sheet1-Unnamed_107
Caption: from the work of Olah et al. (18) More detailed information is listed in **Table S1**  Click here for additional data file
Genes (20): B4GALT4, CALY, CCNT1, CCR8, CHRDL1, COPZ1, CYSLTR2, F2R, FAM193B, GFOD1, GRAP2, IMPA2, MAPKAPK2, NOL9, PKIG, PTTG1, SLC25A37, STAG2, TFF3, VPS35L

Column: Table_1.xls-Sheet1-Unnamed_108
Caption: from the work of Olah et al. (18) More detailed information is listed in **Table S1**  Click here for additional data file
Genes (19): ADIPOQ, AQP5, C7orf25, CAPN3, CCR2, DCTN4, DDX5, FAM3C, FASTK, GYG1, MCF2, MKRN2, NEURL1, NUDCD3, R3HCC1, STX8, TBC1D16, TNNT1, TRIP13

Column: Table_1.xls-Sheet1-Unnamed_109
Caption: from the work of Olah et al. (18) More detailed information is listed in **Table S1**  Click here for additional data file
Genes (19): CALR, CASQ2, CCR4, DDX21, DSC1, FBXL8, FBXO33, GZMK, ITGB6, ITM2A, KCND1, KIF23, LYPD1, MPHOSPH6, NUDT9, SUPV3L1, TMEM229A, UBE2Q1, UGT2B15

Column: Table_1.xls-Sheet1-Unnamed_110
Caption: from the work of Olah et al. (18) More detailed information is listed in **Table S1**  Click here for additional data file
Genes (19): APOBEC3B, APTX, CALB2, CANX, CCDC81, CCR5, CD36, COMMD7, DDX3X, EZH1, FXYD7, H2AX, HAP1, INTS15, ITGB8, MS4A4A, NUMA1, TBCC, XBP1

Column: Table_1.xls-Sheet1-Unnamed_111
Caption: from the work of Olah et al. (18) More detailed information is listed in **Table S1**  Click here for additional data file
Genes (17): ARC, CARD14, CCKAR, CCR6, DENND1A, EML3, FCN1, GGA3, HAT1, MS4A6A, MTFR1, NUP50, PFKM, RND2, SFT2D2, THAP1, TPM4

Column: Table_1.xls-Sheet1-Unnamed_112
Caption: from the work of Olah et al. (18) More detailed information is listed in **Table S1**  Click here for additional data file
Genes (17): CA12, CCDC47, CCL17, CCR8, DHX57, ESPL1, GAB1, GIMAP6, HIC1, KCNN4, MTMR6, MYBPC1, PARP11, PLEKHH1, PRMT2, SGPL1, TNFSF11

Column: Table_1.xls-Sheet1-Unnamed_113
Caption: from the work of Olah et al. (18) More detailed information is listed in **Table S1**  Click here for additional data file
Genes (17): BMP7, CCDC85C, CCR6, CD28, DHX8, DLGAP5, GYPA, HIVEP3, KLRB1, KRT5, MTAP, NOP53, PABPC3, PIP4K2B, RPP25, TSPYL1, TTYH2

Column: Table_1.xls-Sheet1-Unnamed_114
Caption: from the work of Olah et al. (18) More detailed information is listed in **Table S1**  Click here for additional data file
Genes (17): CA13, CCDC88A, CCR8, CD300A, CDK1, DLG4, GNLY, GRIN3A, HCN2, HJURP, KRT6A, NECAP2, PLCG1, PLIN2, PPM1B, PTPN4, TSTD2

Column: Table_1.xls-Sheet1-Unnamed_115
Caption: from the work of Olah et al. (18) More detailed information is listed in **Table S1**  Click here for additional data file
Genes (17): CCL1, CCR9, CD3D, ELMOD1, FKBP5, GOLGB1, HMGN4, KRT6B, MELK, NRP1, NXPH3, PLVAP, PLXDC1, RBL2, RWDD3, SEMA3B, UBE2Q1

Column: Table_1.xls-Sheet1-Unnamed_116
Caption: from the work of Olah et al. (18) More detailed information is listed in **Table S1**  Click here for additional data file
Genes (17): BCAT1, CCDC77, CCL18, CD180, CD3E, EGFLAM, GINS1, GP5, HMOX2, HYDIN, IPCEF1, KRT7, MLPH, P2RY14, POLR3E, RXRG, WBP11

Column: Table_1.xls-Sheet1-Unnamed_117
Caption: from the work of Olah et al. (18) More detailed information is listed in **Table S1**  Click here for additional data file
Genes (18): ARHGAP22, CCL19, CD1A, CD3G, CDC6, DOK2, GADD45G, GLIS1, GPR15, HNRNPF, KRT14, NFATC2, NKAIN1, POP5, PRRG2, TOMM7, TPT1, WDR45

Column: Table_1.xls-Sheet1-Unnamed_118
Caption: from the work of Olah et al. (18) More detailed information is listed in **Table S1**  Click here for additional data file
Genes (18): CCL22, CD1C, CD4, CDC20, DCPH1, DLGAP2, DOK3, FGD2, GPR25, HNRNPUL1, KRT15, NEGR1, NR2C1, PRMT3, PTGES2, RETREG3, VDAC2, YAF2

Column: Table_1.xls-Sheet1-Unnamed_119
Caption: from the work of Olah et al. (18) More detailed information is listed in **Table S1**  Click here for additional data file
Genes (18): C3orf52, CCL24, CD22, CD40LG, CDC14A, DPEP2, GZMA, IFT25, KRT16, LGR5, NCAPD2, NRCAM, RAB3GAP1, RAB8A, WASF2, WASHC3, ZBTB1, ZNF770

Column: Table_1.xls-Sheet1-Unnamed_120
Caption: from the work of Olah et al. (18) More detailed information is listed in **Table S1**  Click here for additional data file
Genes (18): CACNA1B, CCL7, CD48, EIF1B, FLT3LG, FUBP1, GZMH, IFNG, KIF14, KRT17, LRRC31, MSTN, MUC15, POLR1G, RAPGEF6, RNF2, ZBTB39, ZNF322

Column: Table_1.xls-Sheet1-Unnamed_121
Caption: from the work of Olah et al. (18) More detailed information is listed in **Table S1**  Click here for additional data file
Genes (17): ABT1, CCL8, CD5, CDC40, EIF4E2, GZMK, IL12RB1, KRT81, RBL2, RPL3L, SNPH, STYX, THEM6, TMC5, TUT4, UBA3, ZEB2

Column: Table_1.xls-Sheet1-Unnamed_122
Caption: from the work of Olah et al. (18) More detailed information is listed in **Table S1**  Click here for additional data file
Genes (17): CABLES2, CACNA1E, CCR1, CD52, CDK13, ELL, FRAT1, HAO2, IL13, LBP, PGGHG, RBMS1, RILPL1, RRP1B, SGSM2, TLE5, ZMYND11

Column: Table_1.xls-Sheet1-Unnamed_123
Caption: from the work of Olah et al. (18) More detailed information is listed in **Table S1**  Click here for additional data file
Genes (17): ARHGAP8, CD164, CD6, CEACAM21, ETF1, GLDN, HAUS3, HMGN4, IL18RAP, KREMEN1, LCN2, REV1, RUNX2, SAMD8, SF3A2, SLC44A4, ZNF264

Column: Table_1.xls-Sheet1-Unnamed_124
Caption: from the work of Olah et al. (18) More detailed information is listed in **Table S1**  Click here for additional data file
Genes (16): CD48, CD7, CENPA, CENPQ, DIDO1, ETV3, HELZ, IL26, KCNIP2, LDHB, PTPRO, RNF216, SAMSN1, SLC2A10, TEC, ZNF426

Column: Table_1.xls-Sheet1-Unnamed_125
Caption: from the work of Olah et al. (18) More detailed information is listed in **Table S1**  Click here for additional data file
Genes (17): ACOX2, CA5B, CD52, CD8A, CEP55, DUSP4, EWSR1, FAM53B, H4C6, IL2RA, KCNA6, MAP2, MATR3, RNPEPL1, SCT, TMEM259, TSKU

Column: Table_1.xls-Sheet1-Unnamed_126
Caption: from the work of Olah et al. (18) More detailed information is listed in **Table S1**  Click here for additional data file
Genes (17): ART3, C3orf70, CD63, CD96, CEPT1, F13A1, FAM43B, FOXJ1, HAUS3, HMGN4, IL2RB, LSM3, MORC2, NME5, RPA3, SLAMF1, SMIM22

Column: Table_1.xls-Sheet1-Unnamed_127
Caption: from the work of Olah et al. (18) More detailed information is listed in **Table S1**  Click here for additional data file
Genes (17): ANXA9, CAMLG, CD81, CDC14A, CER1, FAM32A, HNRNPUL1, IGSF1, IL4, ISCA2, ME1, MPPED1, PTPRD, RPAP2, SACM1L, SLC12A3, SNCG

Column: Table_1.xls-Sheet1-Unnamed_128
Caption: from the work of Olah et al. (18) More detailed information is listed in **Table S1**  Click here for additional data file
Genes (17): CD84, CDC37, CDKN2AIP, CETP, FBXL5, GNAL, HLA-DQB1, HUWE1, IL5, MFGE8, MKNK1, PLA2G6, RPL38, SLC30A4, SMIM3, STC2, USP33

Column: Table_1.xls-Sheet1-Unnamed_129
Caption: from the work of Olah et al. (18) More detailed information is listed in **Table S1**  Click here for additional data file
Genes (16): CD9, CDC73, CHAD, FBXO11, GADD45A, ICOS, INPP4A, KCNIP1, MELTF, MTO1, NAGA, PANX2, RPRD2, RRAD, SLCO5A1, TMEM65

Column: Table_1.xls-Sheet1-Unnamed_130
Caption: from the work of Olah et al. (18) More detailed information is listed in **Table S1**  Click here for additional data file
Genes (16): CDS2, CEP250, CHP2, CPNE8, FCAR, IDUA, INPP4B, ITGAL, KLF9, LEMD1, MID1, RHOU, ROBO1, RXRB, SLITRK3, ZBTB11

Column: Table_1.xls-Sheet1-Unnamed_131
Caption: from the work of Olah et al. (18) More detailed information is listed in **Table S1**  Click here for additional data file
Genes (17): ARHGAP20, CAT, CHD8, CHRM2, FCER1A, HDHD5, IKZF1, ITGB7, LEPROTL1, LIN7A, MADD, MMP1, PCP4L1, SELPLG, SIT1, SLC6A4, SNX11

Column: Table_1.xls-Sheet1-Unnamed_132
Caption: from the work of Olah et al. (18) More detailed information is listed in **Table S1**  Click here for additional data file
Genes (14): CEPT1, CIAO1, EPB41L3, FCER1G, IL2RA, KIF11, LIME1, MMP7, PNMA3, RBFOX3, SETD5, SPCS1, TMX1, WDR91

Column: Table_1.xls-Sheet1-Unnamed_133
Caption: from the work of Olah et al. (18) More detailed information is listed in **Table S1**  Click here for additional data file
Genes (17): CETN2, CHST5, CLIP1, FCN1, IGFBP3, IL2RB, KAT6A, KIF14, MFHAS1, MMP12, MUC3B, PCNX1, RASGRF1, REPS2, SH2B1, SPIB, UBQLN2

Column: Table_1.xls-Sheet1-Unnamed_134
Caption: from the work of Olah et al. (18) More detailed information is listed in **Table S1**  Click here for additional data file
Genes (17): ADCY2, ASS1, CACNA2D2, CHD9, CLCA4, CNNM2, CRLF3, FGL2, INPP4A, KIF22, PF4, RHBDL1, SIRPG, SLC4A8, SPINT2, TRAPPC9, TTC17

Column: Table_1.xls-Sheet1-Unnamed_135
Caption: from the work of Olah et al. (18) More detailed information is listed in **Table S1**  Click here for additional data file
Genes (17): CIAO1, CLCN1, CLN8, CLRN1, CNOT1, FAM86B2, FGR, GDF15, INPP5E, KIF2A, KIR3DL1, METTL22, MT1G, PRR5, SIT1, STAB1, UBASH3A

Column: Table_1.xls-Sheet1-Unnamed_136
Caption: from the work of Olah et al. (18) More detailed information is listed in **Table S1**  Click here for additional data file
Genes (16): AVPI1, CIRSR, CLDN14, COL5A3, CWC22, FKBP15, HMCN1, INTS5, KIF2C, KIR2DS1, MYBPC1, RBM3, SLTM, SUZ12, TMEM132C, TUG1

Column: Table_1.xls-Sheet1-Unnamed_137
Caption: from the work of Olah et al. (18) More detailed information is listed in **Table S1**  Click here for additional data file
Genes (16): CLCN7, CLDN17, COLQ, COMMD9, CYS1, FNDC3A, ISCA1, KIR3DL3, KLHL7, NRTN, PRPF38B, RBMS1, SORCS3, SPTB, SRSF7, TACR1

Column: Table_1.xls-Sheet1-Unnamed_138
Caption: from the work of Olah et al. (18) More detailed information is listed in **Table S1**  Click here for additional data file
Genes (16): ASXL2, CLEC1A, CLEC4E, COPB1, FMNL1, FOLR3, IMMP2L, ITGB1BP1, LAIR2, OCA2, PLXNA2, S1PR5, SLC16A7, STAP1, SUSD6, TACSTD2

Column: Table_1.xls-Sheet1-Unnamed_139
Caption: from the work of Olah et al. (18) More detailed information is listed in **Table S1**  Click here for additional data file
Genes (15): ATP6V0A4, CHRNA1, CLPB, CNGB3, COPS6, FPR2, GIMAP4, GRIK3, ITIH4, LIM2, LRRK2, NOL4, SUPV3L1, TBC1D13, THUMPD1

Column: Table_1.xls-Sheet1-Unnamed_140
Caption: from the work of Olah et al. (18) More detailed information is listed in **Table S1**  Click here for additional data file
Genes (16): CLTC, CNKSR1, CORO7, FAM86B1, GABARAP, JOSD1, KIR2DS2, LTA, NRG1, PAX6, RAB15, TATDN2, TDRD7, THUMPD1, TMC6, TMEM229B

Column: Table_1.xls-Sheet1-Unnamed_141
Caption: from the work of Olah et al. (18) More detailed information is listed in **Table S1**  Click here for additional data file
Genes (16): CCDC184, CMKLR1, CNR1, CREBZF, EEF2KMT, GALNT3, HCN3, IRX4, KALRN, KIR2DS5, MELK, SH2D7, TBC1D5, TFEC, TSC22D3, ZC3HAV1

Column: Table_1.xls-Sheet1-Unnamed_142
Caption: from the work of Olah et al. (18) More detailed information is listed in **Table S1**  Click here for additional data file
Genes (16): ALG13, CNIH4, CNR2, CROCC, GAL, GGA1, KBTBD2, OSBPL3, PIRT, PMEPA1, SLC61A1, TBC1D10A, TEX264, TLR7, TMEM108, VAMP2

Column: Table_1.xls-Sheet1-Unnamed_143
Caption: from the work of Olah et al. (18) More detailed information is listed in **Table S1**  Click here for additional data file
Genes (16): ARHGEF3, BAALC, CAMK2B, CBLL1, CERT1, CNTFR, CRTAM, GIT2, KBTBD4, MKI67, PLCE1, TERF2, TMEM131, TNFSF8, XCL2, ZEB1

Column: Table_1.xls-Sheet1-Unnamed_144
Caption: from the work of Olah et al. (18) More detailed information is listed in **Table S1**  Click here for additional data file
Genes (15): BCL2, COLEC10, COMMD8, CSNK1G2, ESR2, FAM78B, KCNAB2, KIF2A, MMP25, NHERF1, PCP4, TMSB10, TNK1, TRIM46, ZFP36L2

Column: Table_1.xls-Sheet1-Unnamed_145
Caption: from the work of Olah et al. (18) More detailed information is listed in **Table S1**  Click here for additional data file
Genes (15): CNOT12, COMMD9, COQ3, CSTF2T, CYP39A1, FBXO11, FUNDC2, FUT5, GNMT, GPR155, KLRD1, RAB3B, TNFRSF4, TSPAN32, ZNF22

Column: Table_1.xls-Sheet1-Unnamed_146
Caption: from the work of Olah et al. (18) More detailed information is listed in **Table S1**  Click here for additional data file
Genes (16): CARHSP1, COQ2, COX6A2, CTBP1, FKBP9, GPR162, GRM7, KLRG1, MRPS15, SLC7A11, SPN, TRAF1, TUG1, VGLL1, ZNF609, ZNF611

Column: Table_1.xls-Sheet1-Unnamed_147
Caption: from the work of Olah et al. (18) More detailed information is listed in **Table S1**  Click here for additional data file
Genes (16): CABIN1, CORO7, CPA2, CTDSP1, GPR183, GPRC5B, KRT1, MSH3, NFATC2IP, NTNG1, TANC1, TSPAN13, UBASH3A, UBL4A, ZNF205, ZNF91

Column: Table_1.xls-Sheet1-Unnamed_148
Caption: from the work of Olah et al. (18) More detailed information is listed in **Table S1**  Click here for additional data file
Genes (15): ADARB1, ARPP21, COX15, CPB1, CTR9, GRPEL1, ISOC1, LAG3, MTDH, MTUS1, PEG3, SCRIB, TMEM123, TXN, USP16

Column: Table_1.xls-Sheet1-Unnamed_149
Caption: from the work of Olah et al. (18) More detailed information is listed in **Table S1**  Click here for additional data file
Genes (14): CALML5, COX5A, CR1, CTSW, LEPROTL1, MACROH2A1, NCAPD3, PTPN13, RPS6KA1, TRIM54, UBE2Z, USH1G, UTP20, ZFC3H1

Column: Table_1.xls-Sheet1-Unnamed_150
Caption: from the work of Olah et al. (18) More detailed information is listed in **Table S1**  Click here for additional data file
Genes (14): C1orf21, COX5B, CRB1, CXCR3, GIMAP6, HADHA, LTA, MGAT4C, NCDN, PI3, RIMS3, TECPR2, VPS52, ZNF221

Column: Table_1.xls-Sheet1-Unnamed_151
Caption: from the work of Olah et al. (18) More detailed information is listed in **Table S1**  Click here for additional data file
Genes (15): ALDH1B1, CCL1, CCR2, COX7B, CRH, CXCR6, EXOC5, F11R, HCK, KCNC2, MAN2C1, NCR3, SEMA6D, SERPINB5, WDR6

Column: Table_1.xls-Sheet1-Unnamed_152
Caption: from the work of Olah et al. (18) More detailed information is listed in **Table S1**  Click here for additional data file
Genes (15): ABCD2, ALKBH2, ATL2, COX8A, CSHL1, CYTH4, EBI3, HIC1, MCF2L2, NEK2, PKP1, SAMD11, UBE2V2, VLDLR, WDR82

Column: Table_1.xls-Sheet1-Unnamed_153
Caption: from the work of Olah et al. (18) More detailed information is listed in **Table S1**  Click here for additional data file
Genes (15): ADGRB3, CD3D, CDC5L, CPNE6, CSN1S1, DAXX, ENTPD3, GALNT5, HIF1A, LAMP3, MED6, NFKBIB, OLFML2B, PLA2G2A, ZAP70

Column: Table_1.xls-Sheet1-Unnamed_154
Caption: from the work of Olah et al. (18) More detailed information is listed in **Table S1**  Click here for additional data file
Genes (15): CACNG5, CD7, CPNE6, CRYBB1, CSNK1G3, DCTN6, FGF18, HIPK1, MMP11, NMT1, OAS3, PLA2G4A, SEMA4G, SIX4, ZNF263

Column: Table_1.xls-Sheet1-Unnamed_155
Caption: from the work of Olah et al. (18) More detailed information is listed in **Table S1**  Click here for additional data file
Genes (15): BCL11A, BGN, CD27, CSF1, CSRP3, DDX18, FZR1, HNRNPU, IDO1, MSL3, NUSAP1, PCSK5, SATB1, TMEM132E, ZNF264
